Gene lists read by software from the paper's tables and supplementary files (Rummagene). Names were converted to human gene symbols, whatever the organism studied; row order is not kept.

Genes (412): FANK1, HPGD, S1PR1, BHLHE40, IL10RA, C12orf75, LRRN3, CD55, MAP3K1, SRGN, EFHD2, NUCB2, TMSB4X, PLAC8, NCOR2, GPR183, SAMD9L, HNRNPLL, RGS1, HLA-DRB1, HSPH1, TIGIT, CDKN1B, NIBAN1, CYLD, TNFSF10, ANKRD11, CORO1B, ATM, PFN1, HSPA1A, HLA-DPB1, ITGAL, MSN, KLRD1, SP110, SESN1, ACTG1, MARCKSL1, RPL4, S100A10, SYT11, IFITM3, RPL3, SYNE2, CPNE2, AHNAK, GLUL, GZMK, MAL, S1PR5, AIF1, ID2, AQR, HLA-DQA1, RSRP1, ITGA6, TCF7, EOMES, ZFP36L1, SAT1, CASP8, IFITM1, ARID5B, SH3BGRL3, IFI6, CCDC141, MYO1G, TPT1, TRABD2A, TNFRSF4, TNFAIP3, MT-CO2, CTLA4, AKNA, NFKBIA, BRD2, EZR, ADAM8, JUNB, PHIP, CDC42SE1, NKG7, AQP3, NSG1, CAST, RPL13, RORC, HSP90B1, RBM6, CHMP7, IRF1, CXCR3, MYC, MYO1F, MAML2, PI16, OAS1, YWHAH, MX1, LGALS1, ADGRE5, CEP78, CCR6, CD2, IKZF2, RPS12, PREX1, PARP9, DENND2D, IL2RA, RCAN3, ABI3, YPEL2, CLIC1, OXNAD1, PRF1, PBXIP1, H1-4, MATK, CD8B, GCC2, FGFBP2, F5, ZFP36, HLA-DRA, S100A11, IFI16, WIPF1, CDC25B, CD99, IL7R, TLN1, MYH9, CD96, RPLP0, LMNA, UCP2, ACTN4, CTSH, STK10, DIAPH1, SPTAN1, FOXP1, CLIC3, CAMK4, GBP4, NEFL, SIRPG, CD8A, ZBTB38, RPS8, PTGER2, PRDM1, ZNFX1, RSAD2, TRAF1, SLFN5, LCP1, HACD1, ADTRP, CDC42EP3, TTC39C, FGR, THEMIS, ANKRD55, MT-ND3, CCL5, SHMT2, RAB37, CD300A, USP15, TSHZ2, DUSP2, MT-ND1, ALOX5AP, IFI44L, CCR4, PPP2R5C, LYAR, ADRB2, TXN, PARP8, MYBL1, LAG3, SH3KBP1, TIMP1, ACTB, KLRB1, ITGB1, IFIT3, NFKBIZ, DUSP1, LEF1, TSC22D3, MT-CO3, YBX1, C1orf162, EEF2, DDX60L, CD74, APOBEC3G, SAMHD1, MCL1, FYB1, KLRG1, GZMH, TBX21, RTKN2, RSL1D1, CTSA, ZC2HC1A, RESF1, ARAP2, GAB3, ZYX, DDX60, COTL1, EIF3A, TBC1D4, TRANK1, ITGA4, CCR10, SCAF11, CD6, TMSB10, SMCHD1, SPN, FHIT, GAPDH, JUN, CD40LG, HERC5, ANXA5, USP10, LY6E, CRIP2, PYHIN1, IL6R, IKZF3, CMTM6, IL2RB, RNF213, SELL, RNF214, PCED1B, TRADD, SYNE1, TRIM22, GLIPR1, VCL, ANXA1, ITGB2, TXNIP, MT-CYB, BIRC3, DNAJC1, HIVEP2, PRNP, RIN3, IFIT1, GNPTAB, GATA3, CD5, CRYBG1, MAP3K8, TRAT1, GZMA, ABI2, IFIT2, CD82, ACTN1, LAIR2, TOX, MT-CO1, B2M, MT-ND2, GBP5, EEF1A1, OASL, STAM, FCGR3A, ADGRG1, PABPC4, DYNLL1, ATP2B4, TNFRSF18, XBP1, SORL1, CST7, CX3CR1, CANX, VIM, FCRL3, GOLGB1, RORA, ERN1, NCF4, RPS18, FYN, GK5, ELK3, YWHAQ, LIMS1, SPON2, TXK, DIP2A, SYTL3, SERINC5, S100A6, CTSW, RPS6, MAN1A2, GZMB, ID3, GBP2, MT-ATP6, LTB, ZFP36L2, MT-ND5, NOSIP, JAKMIP1, CTSC, ZNF609, PTPN7, IL6ST, HLA-DPA1, PASK, FOXP3, PPP2R2B, CD28, ISG15, HOPX, CD7, MT-ND6, TRAF5, RAD21, STOM, MCTP2, CALR, ZEB2, MT1E, PTMS, BCLAF1, IFITM2, CMPK2, NFATC2, SH2D2A, OGT, VPS35L, TACC1, CHD3, FLNA, CAPN2, STAT1, IL32, ABLIM1, SYTL2, MDM4, RPLP1, OAS3, PIM2, BTG2, LGALS3, ANXA2, EPSTI1, HLA-DQB1, CD69, TAGLN2, PTGER4, OPTN, DGKA, DOK2, MT2A, RPS19, TESPA1, FCMR, KLF6, CXCR4, CD52, TGFBR3, PHF3, EMP3, STAT2, S100A4, CCR7, CDK2AP2, TNFRSF1B, SAMD3, GSTK1, TTN, NELL2, LPAR6, SLC40A1, CAPG, GBP1, CD58, DPP4, IQGAP1, DDX17, FAS, OAS2, OGDH, PLP2, PLEK, LRRFIP1, INPP4B, SATB1, SH3YL1, TPR, GNLY, PRR5L
Column: 12915_2025_2358_MOESM2_ESM.xlsx-CD4markers-Unnamed_6

Genes (291): CCL5, CCR7, PLAC8, SPON2, IRF1, PASK, DUSP2, GNLY, S100A6, RPS12, RPS8, NELL2, CAST, NFATC2, MACF1, HLA-DRB1, CD248, CCL4L2, RPLP0, LEPROTL1, LGALS1, ITGB1, APOBEC3G, AQP3, CD63, PDE3B, TIGIT, RNF213, ITGA4, PRR5L, ARAP2, APOBEC3C, CASP1, NOSIP, KLF6, SLAMF6, RPL11, PABPC1, SATB1, IL10RA, CDK2AP2, TRABD2A, FOXP1, FKBP5, XCL2, CD8B, TNFRSF1B, RPL12, MYH9, ATM, EIF2S3, TGFBR2, RPL34, ZNF683, CD52, RPL32, AIF1, S100B, S100A4, C12orf75, CCL4, RPS9, GPR183, NT5E, PRSS23, CEP78, FCRL3, NDFIP1, S100A10, PRDM1, IL7R, SPINT2, CARS1, CTSW, FCMR, PRF1, EIF3E, ZFP36, H1-4, RPS2, IFI16, BACH2, RPS16, RCAN3, EFHD2, SRGN, IFITM3, DGKA, IQGAP1, DDX5, LAIR2, RPL10, ARHGAP25, CD69, DNAJC1, ACTN1, RPSA, COTL1, RPL18, WIPF1, RPL37, RPL4, CD2, GZMH, SYNE2, PTGER2, PIK3IP1, BEX3, PLEK, AKAP13, MYO1F, AHNAK, PCED1B, P2RY8, ITGB2, ADGRE5, AKNA, TAGLN2, NIBAN1, NUCB2, KLRF1, GLIPR1, TCF7, LDHB, TMEM123, GBP5, ANXA1, ABLIM1, HOPX, HLA-DQA1, C1orf21, PYHIN1, RPL18A, MSN, ARID5B, C1orf162, LDLRAP1, CRIP1, LY6E, CLIC1, ADAM8, FYN, TOX, CAMK4, RGCC, OXNAD1, EPHX2, PLEKHF1, TRAT1, RPS6, SH3KBP1, TGFBR3, GNG2, PTPN7, RGS10, PPP2R5C, ID2, TXK, GZMK, CTSC, XBP1, IQGAP2, LYAR, HLA-DPB1, HSPA5, CD27, PFN1, PTP4A2, TTC38, SPN, CD7, RPLP1, GAPDH, NPM1, MAP4K1, NKG7, CD74, SH3YL1, ASCL2, PECAM1, S100A11, RPS13, HLA-DQB1, GZMB, S1PR1, CALR, TESPA1, RSL1D1, ABI3, PTGDR, RPL9, CA6, RPS28, ALKBH7, ZEB2, RPS4X, SH2D1A, LAG3, NHERF1, TYROBP, HNRNPLL, EEF1B2, ANXA2, HSP90AB1, FCGR3A, CST7, SLAMF7, IL6ST, KLRG1, STK10, HSPB1, FLNA, LPCAT1, APMAP, LCP1, MYO1G, ACTB, HLA-DPA1, UTRN, S1PR5, ACTN4, VCL, PARP8, GZMA, SYNE1, EOMES, RPS18, CFLAR, LTB, SERINC5, CMC1, RPL13, EEF2, CX3CR1, KIR3DL2, TPT1, HSPD1, ADGRG1, EEF1A1, RPS23, CD99, HSP90B1, MATK, SYTL3, CLIC3, EPS15, RPL22, EZR, ARL4C, SELL, CHMP7, MAML2, SH2D2A, IKZF2, LRRN3, HLA-DRA, DYNLL1, FGFBP2, CDC42EP3, AOAH, STOM, KLRB1, MCTP2, RPL5, MAL, RPS5, TBX21, ADRB2, ATF7IP, IL2RB, F2R, MYC, RABGAP1L, IFITM2, ITM2A, ITGAL, SH3BGRL3, DOK2, ZBTB38, YWHAQ, MT-ND2, RPL10A, SAMD3, CD55, ATP2B4, ANXA5, KLRD1, RPS3A, LEF1, FGR, FCRL6
Column: 12915_2025_2358_MOESM5_ESM.xlsx-CD8markers-Unnamed_6

Genes (1261): ADPRM, NDUFA8, NDUFB6, PIP5K1A, ADA, SGMS1, ATP6V0E1, PLA2G12A, THEM4, SMOX, COMT, ME1, DNMT3A, ALDH3A2, NME3, EPHX1, POLR3D, ALAS1, GNS, CP, NT5E, MT-ND2, B3GNT3, COX4I1, NDUFA11, PPA2, MAT2B, ATP6V1A, MTM1, ELOVL7, GSTM3, ACP2, SHMT1, POLR1A, ALDH2, B3GALNT1, ENPP3, ACAT2, ADK, RIMKLA, DGKH, ALAD, RENBP, GBGT1, PCYT1B, CAD, CAT, HAL, MANBA, COX15, AFMID, MAT2A, ACACA, PPOX, CRLS1, PEMT, B3GAT3, MAN2A2, DNMT3B, UPRT, CRYL1, PIPOX, GART, COLGALT1, IDS, KMT5C, AK2, TXNRD3, GPT2, EXTL3, GALNT9, GCDH, RXYLT1, GSTM1, AK5, CYP46A1, NDUFS8, GCK, MGST2, G6PD, ATP6V1C2, HDDC3, NDUFA9, MPST, MAN2B2, ACADVL, ACOX1, UMPS, TUSC3, COX6C, PLD2, SARDH, INPPL1, MAN2C1, ADCY10, CYP2U1, PCBD1, LDHC, IDH3G, CHST15, DNMT1, GPX3, PIGS, MAOB, DLST, CHKA, NSDHL, GNPDA2, COQ6, NTPCR, DGKD, ALG2, NDST2, NME7, SCD5, SQOR, PLPP1, ADH5, GAA, HIBADH, POLD4, GMDS, NME1, MGAT2, DHFR, DHDH, MGAT4B, LPCAT1, MLYCD, SRD5A1, METTL2B, ACOT2, PYCR2, COQ5, NMNAT3, POLR2C, LTC4S, PDE4A, MTMR6, ARG1, PYGB, SORD, EPHX2, EHMT1, SRD5A3, CHST11, AK3, B4GAT1, C1GALT1C1, EXTL2, B4GALT5, CES1, HKDC1, FADS2, HLCS, LPIN2, ACLY, GALNT14, GAPDH, ACP5, ETNK1, PIGV, ITPA, PIGU, G6PC3, NADK2, KMT2E, NME4, HMGCL, CES2, MTMR3, AANAT, LCMT1, PNMT, GUK1, NDUFAB1, LCLAT1, ALDH7A1, PMM1, SETD1A, AHCYL1, LYPLA2, UPP1, CTH, NAGLU, GSTP1, GLCE, MDH1, ATP6V0D1, MVK, POLR2E, AMPD3, PNPLA2, DHODH, IDI1, TK1, ITPKC, VKORC1L1, SETDB2, RPN1, OPLAH, CYB5R5, AK8, UQCRQ, SUV39H1, SRR, ADPGK, CERS5, TKT, NIT2, PCK2, ARG2, MT-ND5, GALE, LPCAT2, CS, NDUFA1, GGH, ATP5MC2, AGK, PECR, NDUFB2, HMOX2, ITPK1, POLR2K, POLR2D, PSTK, SUCLG2, PIGN, H6PD, L3HYPDH, PRDM2, EXT1, AHCY, PDE9A, POLE3, GPAM, ENPP1, DSE, GALM, ATP6V1E1, DDOST, CPS1, PPAT, DPYD, CNDP2, SETD1B, MMUT, FADS1, NAGS, ACAA1, NDUFB11, PIK3CB, MT-ND6, NDUFB4, FH, PIP5K1C, PPT1, ENTPD5, POLE4, NT5C2, CHIT1, SGPP1, MTHFR, GBA1, EBP, FUT8, ACOT4, SYNJ2, DCXR, GCNT1, NQO1, MBOAT1, PLA2G4C, DCK, POLR1H, ABHD17C, FECH, INMT, GCNT4, ODC1, FPGS, SLC33A1, CDS2, DBT, INPP5K, IMPDH1, IDH1, PGAM1, POMGNT1, PIK3CD, HMBS, ACYP1, GMPS, BPNT1, TPK1, NDUFS1, GGCX, BUD23, INPP5F, TPH1, DAD1, RDH10, ACSL1, TXNRD2, ENO2, POGLUT1, DEGS2, CTPS2, ENTPD1, XYLT2, GOT1, ACOT7, MTAP, ARSB, COX7A2L, PLCB2, CYP2J2, NDUFC1, COX5B, DGAT1, ST3GAL5, ST6GALNAC6, CTPS1, NANP, PGAP1, CERS4, CMPK2, ATP6V0A2, PIK3C2B, NDUFV3, CA14, HACD2, FMO5, ALDH9A1, LARGE1, SETMAR, DGUOK, HAGH, ENPP2, GFPT1, NT5C3A, PFKFB4, ACAD8, ASAH1, TYMP, PFKFB2, POLR1D, AMPD2, LDHA, PMVK, HACD3, PGD, ARSA, MCCC1, ADI1, ENTPD2, DGKE, LIPT1, PYCR3, CH25H, COQ2, RETSAT, COLGALT2, NME6, PGM2, EOGT, GYS1, RPN2, AK9, LCMT2, RPIA, SCLY, PFKM, IDH2, BCKDHA, COX6B1, GALNT7, PDE6G, ADSL, NDUFV2, EXTL1, HEMK1, FUCA2, IDNK, CEPT1, AK7, FKTN, PLA2G1B, AK6, ENPP4, ATP6V1H, PLCG2, GALNTL6, GSTO1, PI4KB, CA6, GALC, HYAL2, HACD1, DGAT2, BPNT2, PNPLA6, HK1, DHRS4, ST6GALNAC3, SPHK2, PIK3C3, RRM2B, GAMT, POLR1E, PNP, SPTLC3, APRT, MTMR2, GPHN, FBP1, HSD17B4, PDSS1, NT5C3B, ELOVL6, AGPAT3, PRUNE1, CSGALNACT2, GCAT, ATP6AP1, CA5B, L2HGDH, AKR7A2, UAP1L1, CHSY1, MTHFD2L, CAMKMT, HIBCH, ST3GAL3, GOT2, PIGK, PLOD3, ACADSB, LFNG, SDHC, UGT8, DOLK, TMLHE, POLA2, SETD3, ENTPD4, BDH2, HMGCS1, TPMT, HADHA, CKB, VKORC1, SMPD1, SLC27A5, PIGG, DHFR2, PLOD1, CHST12, PIGQ, AGPAT1, ALG1, TYMS, NEU3, FAHD1, SDR16C5, CSAD, IPMK, PDE4B, B4GALT4, PDHA1, LDHB, GNE, NMRK1, COQ3, LPGAT1, CKMT2, PIK3CG, ACSL6, COX5A, SCP2, SETD2, MOGS, GLUD1, ABHD17A, GPD2, BLVRA, POFUT2, ACER2, GNPDA1, EZH1, CERK, MTHFS, PRPS2, ALDH1B1, GALNT1, DHCR7, POLR3B, PIK3C2A, XYLT1, GSTA4, STT3B, GALNT10, NAGA, KHK, MGST3, ATP5MC3, MRI1, COQ7, PLCE1, PIGP, EZH2, B3GLCT, ALDH3B1, IDUA, SPTLC2, PAH, PANK3, POLR2H, CARNS1, ATP6V1C1, BCAT2, SQLE, LARGE2, PI4K2A, PGP, DPAGT1, ACO1, MT-CO2, HEXB, MGST1, GCLM, ALDH5A1, ELOVL1, POMT1, ATP5MF, GPAA1, EXT2, PI4KA, CYC1, UQCRFS1, HSD11B1, AMDHD2, ACSL5, DHRS3, GALNT4, TPI1, AKR1C4, PANK4, THEM5, PCYT2, MAN2A1, GDPD3, ACSM1, FDPS, IMPA1, PIK3CA, SAT2, ATP6V1G3, MFNG, GALNT11, NADK, GMPPA, KMT5A, NDUFB1, PLCD4, DPM1, DGKA, PPA1, MTMR4, POLR2I, ASH1L, B4GALT1, SUCLA2, PGM1, EARS2, UGP2, SPHK1, ALG8, PCYOX1, AMY2B, INPP1, MGAT5, DCT, GK, POLR3E, MT-ND4, COX7A2, DOLPP1, MINPP1, COX7C, PHOSPHO2, COX7B, ACY1, DUT, ATP5PO, UROD, AASS, ST8SIA1, GCH1, MT-ATP6, UPB1, NUDT2, POLA1, TKTL1, PYGM, NUDT12, SOAT2, PLD4, PLPP5, ECHDC1, INPP5D, NANS, CANT1, MTMR8, ACSM3, DOT1L, UQCRH, ADCY9, CYB5R1, NSD1, EHHADH, PLCD3, NAPRT, PTGDS, MMAB, MAN1C1, RRM2, B4GALT7, HSD17B7, NMNAT1, GPX2, GNPAT, PANK1, LSS, LIPC, ALG11, RIMKLB, PIGM, POLR2J2, PDE6B, C1GALT1, RCE1, ATP5MG, MBOAT2, GALNT13, PGLS, ADCY1, HYAL1, HADHB, MT-CYB, AHCYL2, SGSH, PTEN, PC, COASY, AGMAT, POLR2J, CYP2F1, FNTB, NDUFB3, DGKQ, GALNT12, FPGT, MTR, DEGS1, GGPS1, TALDO1, CMAS, PCYT1A, ALDH1L2, KYNU, ACACB, MTFMT, PANK2, DLAT, POLR2F, PDE2A, DTYMK, PFKP, FASN, SRM, MAN2B1, PIP4K2C, ACOX3, PTGES3, HSD17B12, HEXD, POLR3K, ALG10, SUCLG1, PNPLA4, NDUFC2, SAT1, ALG13, ALG12, NDUFA5, PYGL, NUDT16, MVD, UROS, ADSS2, DMGDH, POMGNT2, GLUL, YOD1, HMOX1, UXS1, SETDB1, PLA2G6, ATP5PD, GPAT3, PPT2, UGDH, PTGES2, FUCA1, PIKFYVE, PDE7A, NDST1, POLR1B, DERA, ALOX5, LCAT, CHST14, ETHE1, AKR1C1, ATP5MC1, GSTM4, GYS2, GLO1, GPX7, RBKS, B4GALT6, ECI1, CHAC1, AMD1, ATP5F1A, MAN1A1, CHPF2, ASNS, MCEE, POLD2, SOAT1, GALNT2, ACAA2, SPR, FAH, ALDH18A1, ATP5ME, MT-CO1, SUOX, COX10, ACADM, CYP3A5, CERS3, GALK1, NDUFA10, PAFAH2, HACD4, NDUFB5, POLR3G, PHYKPL, UCK2, LRTOMT, CYP2E1, ICMT, UQCRB, PPCDC, INPP5B, NDUFB9, HPRT1, GMPR, HSD17B6, COXFA4L2, POLE2, AZIN2, TBXAS1, PDE1B, VNN2, STS, PMM2, CYP51A1, PGM2L1, GNPNAT1, PIGW, INPP5A, IDH3A, COX11, CSGALNACT1, PDSS2, AKR1A1, IMPDH2, CHPT1, GYG1, PTS, CDO1, DPM3, POLR3GL, GFUS, ELOVL4, GPAT4, NDUFV1, MGLL, PTDSS2, ACO2, CA2, FKRP, LPCAT4, PRPS1, PDE6D, MGAT4A, PNPLA7, ALOX12, CYB5R2, PLA2G15, PDE4D, SEPHS1, SC5D, ATP6V1G1, MTHFD2, GCNT2, PRIM1, SETD7, PIGT, PLCH2, SYNJ1, ATP6V1F, OGDH, LDHAL6A, NDUFS5, IMPA2, ATP6V1D, ENOPH1, INPP4B, NPR2, B3GALNT2, ENOSF1, ABAT, PIGA, MT-ND4L, PLCD1, GGT1, NDUFS2, COX6A1, SMPD2, PIGC, EPRS1, AKR1C3, COXFA4, B3GAT2, CYB5R3, CERS6, BDH1, PAICS, PGS1, ATP5PF, ACER3, ATP6V0A1, GMPR2, ST6GALNAC4, POLR2B, PGK1, NUDT5, SMS, GUCY1B1, KL, DGLUCY, MECR, CDIPT, HYAL3, ACSS2, CHPF, NAT1, PAFAH1B3, AUH, TIGAR, MSMO1, ALG6, SHMT2, GGCT, NDUFS4, QPRT, ENO3, CPT1C, HAAO, PKM, POLR3F, PIGO, SCD, POLR3H, HGD, MT-ND3, BLVRB, KMO, ATP6V1E2, POLE, POLR1F, UAP1, POLR2G, PHGDH, CPOX, ISYNA1, AGPAT4, ATP6V1G2, HSD17B10, CBR3, MT-ND1, ATP5PB, ACSS1, MT-ATP8, ALG10B, LYPLA1, GSTO2, GRHPR, NDUFS7, CHAC2, MCCC2, NDUFA3, PGM3, ATP5F1D, IPPK, ME3, GLS2, B3GNT4, LIPT2, GSTM2, GSS, NDUFA13, NT5C, DLD, FXN, PSPH, ATIC, PLD1, BPGM, INPP4A, NAGK, PIGF, AASDHPPT, ACSL3, ACOT8, DHDDS, GALNT3, GALNT6, CA8, GPI, ATP6V0E2, UCKL1, NEU4, ADA2, PPCS, RFK, ACAT1, OXSM, POLR3A, MTHFD1L, AGPAT2, TK2, PISD, TST, ENGASE, ADCY7, PI4K2B, HMGCR, PIP4K2B, UQCRC1, MOCS1, UQCRHL, PLCG1, OAT, NADSYN1, POFUT1, GLDC, NDUFB7, GSTZ1, NDUFB8, TRMT11, KMT2C, FNTA, OCRL, ME2, HGSNAT, ANPEP, FUT4, BCKDHB, BCAT1, SELENOI, CYB5R4, NDUFA6, PIP4K2A, PRXL2B, MTMR1, RPE, KMT2A, GMPPB, KYAT1, AOC3, KMT2B, ZMPSTE24, GXYLT1, AKR1B1, NSD2, PCCB, OGT, CERS2, PCCA, UST, NDUFB10, ST6GALNAC1, MAN1B1, RDH11, BTD, RFNG, LAP3, GANAB, NEU1, PRIM2, TPO, PAPSS2, CHST10, PLPP2, PLD3, ABHD17B, MARS2, GATM, PCBD2, PDE5A, PNPT1, CYP24A1, GPCPD1, MOCS2, NUDT9, PFKFB3, ADCY4, PDE8B, HEXA, XYLB, ADCY3, MGAT1, CRPPA, ETNK2, PDXK, MTMR7, LIPA, SULT2B1, PDHB, MAN1A2, NOS3, CARNMT1, POMK, SMPD4, GLB1, AGA, MBOAT7, NDUFS3, LIAS, FMO4, NT5M, ADO, GSTK1, CPT2, ST3GAL2, HS2ST1, ASL, ST3GAL1, MDH2, MCAT, IL4I1, PLAAT3, IVD, KMT2D, JMJD7-PLA2G4B, HPD, GPX4, SACM1L, HS3ST1, AMDHD1, NPL, B3GNT2, DHRS4L2, CPT1A, POMT2, GALNS, DCTPP1, AGL, GDPD1, POLR2A, KYAT3, HCCS, ENO1, COX8A, PYCR1, TXNRD1, TKFC, SDHA, PDE3B, SEPSECS, POLR3C, B3GNT5, ATP5F1C, SDHB, CYP27B1, UGCG, CHDH, THTPA, TM7SF2, GPAT2, FHIT, AGPAT5, NSD3, ACP1, TXNDC12, NUS1, SMPD3, P4HA1, AACS, PAFAH1B2, UCK1, MPI, CDS1, GALT, PIGZ, PTGS1, DHCR24, PLA2G2C, ADSS1, DPM2, FMO1, CHST7, HPSE, AGPS, SDSL, NDUFS6, MTMR14, TTC19, HYKK, GPD1L, PLCB1, ALDH6A1, LPCAT3, IDH3B, SPTLC1, STT3A, SGPL1, ATP6V0B, NNT, DGKK, LPIN3, NDUFA2, ENTPD6, POLD1, UQCRC2, CHST2, GUSB, GLA, CBR1, SUV39H2, ECI2, PIGX, GGT7, NFS1, LPIN1, ALG3, PIGH, DCTD, GBA2, PNPO, EHMT2, NDUFA12, GBE1, HPSE2, ACSF3, ACSL4, NME2, GLS, PDE7B, FDFT1, TCIRG1, ALG14, DGKG, ALDOC, UQCR10, GCLC, ASAH2, GSR, CD38, B3GALT6, PIGL, AMACR, ATP5F1B, MTHFD1, PAFAH1B1, CA13, HADH, ATP5F1E, CMPK1, PIP5KL1, HSD17B8, ALG5, POLR1C, FLAD1, MT-CO3, HS6ST1, POLD3, METTL6, DGKZ, KMT5B, PSAT1, CYP2R1, KDSR, GUCY1A1, PIGB, QDPR, PDE8A, TECR, PFAS, ECHS1, NAMPT, SGPP2, HS3ST3B1, SEPHS2, ALG9, HPGDS, PIP5K1B, LTA4H, B3GALT4, OXCT1, ITPKB, INPP5E, HSD17B1, ELOVL5, GANC, PLCB3, PLB1, CYP2A6, PTDSS1, GFPT2, PFKL, RRM1, ST6GAL1, ATP6V1B2, ACYP2, APIP, GLYCTK, ABO, B4GALT3, COX17, PAPSS1, ACADS, CYP2D6, ASMT, ST3GAL4, LHPP, B3GAT1, HK2, FCSK, POLR2L, B3GALT2, SDHD, UQCR11, FUT7
Column: 12915_2025_2358_MOESM12_ESM.xlsx-DEcd4-Unnamed_2

Genes (1244): PLCD4, GPX4, MT-ND6, HEXA, PTGDS, ATP6V1C2, LARGE1, DCTPP1, ENTPD6, AGPAT4, CERS3, SDHD, PIGZ, ALDOC, L3HYPDH, NDUFA5, AMD1, AGPAT5, AFMID, PYGB, HACD2, HMBS, LPCAT4, HAGH, NDUFC2, PIP5K1B, ATP5PO, NUS1, POFUT1, ICMT, ST8SIA1, THTPA, GCH1, EXTL2, ACACA, ENPP2, SUOX, PFKFB3, PAFAH2, PRIM2, ALG11, SDHC, SYNJ2, GALK1, COX6B1, EHMT1, ACSL4, NADK, RPIA, ADSL, DHCR7, CHST11, LIPT2, OXSM, GALNT7, B3GAT1, FECH, PIGT, PSPH, GMPPB, PRIM1, MOCS2, RRM2B, GPT2, BCKDHB, GOT1, PTDSS2, NDUFB2, MT-ND1, MBOAT2, AZIN2, OXCT1, HMGCS1, ADI1, MBOAT1, DNMT3B, ACSL1, QPRT, MTAP, ST3GAL5, FNTA, NDUFS3, GALT, GGCX, COX6A1, PIK3C3, ABHD17C, UCK1, GATM, NME7, POLE4, RFK, SPTLC1, PIGN, ALG10, CERS2, EXT2, COQ7, INPP5K, PDSS1, GFUS, NDUFV2, GSTM4, DOT1L, ASH1L, ACAD8, IPPK, PANK4, HGD, POLR2E, NME3, PGM3, GGT1, INPP4B, BCKDHA, GALM, TM7SF2, ALDH9A1, NDUFV1, CPS1, GUSB, GLCE, ACAT2, LIPC, PLB1, SETD1A, GPX3, COLGALT1, ACO2, NDUFA13, PLA2G1B, PIP4K2A, CERS6, GLYCTK, PLD3, RETSAT, CHST15, SORD, UGT8, UCKL1, MT-ND4L, SUCLA2, LYPLA1, MT-ATP8, CBR1, GGH, DHFR2, LCMT2, HACD4, KMO, BCAT1, HS2ST1, HMOX1, HIBCH, ACSM1, ACAA2, HACD1, HKDC1, KDSR, GNS, LTC4S, ATP5F1A, FDFT1, PHOSPHO2, C1GALT1, PIK3C2B, ENOPH1, GGCT, NDUFA9, NT5E, NPR2, B3GALT6, UPB1, NDUFB6, FBP1, HMOX2, PSTK, ATP5PF, PIGB, SDSL, PFAS, AMDHD2, MAN2B1, DHODH, PIGQ, NAPRT, UQCRC1, NME4, PLCH2, FCSK, COX7A2, THEM5, PIGX, ADCY3, BDH1, PDE6G, MCCC2, B3GAT2, CRPPA, GSTK1, PIGC, DCTD, RDH11, FADS1, GALE, IDI1, ACY1, ACADVL, UPP1, ATP6V1G2, DPAGT1, COQ2, QDPR, NDUFS1, B4GAT1, DGKK, DGKA, VNN2, ACAT1, SETD1B, PLA2G6, MT-ATP6, PIK3C2A, CTH, PGLS, GYG1, PIGO, ACP2, GSTA4, AKR1A1, NADK2, NQO1, GCK, ARSA, OAT, POLR3G, SUV39H1, CDO1, B3GNT5, NUDT2, POLD1, NDUFB11, UAP1L1, TXNRD3, CHST7, TPMT, CYB5R1, CRLS1, COQ6, PIP5K1A, ENO3, ASNS, ATP6V1H, HEMK1, INPPL1, CAMKMT, BLVRB, NIT2, DHDH, MTHFD2L, POLR2C, L2HGDH, POLR2H, GMPS, STT3A, LDHA, XYLT2, DOLPP1, SRM, KL, BUD23, GCNT1, CHST14, NEU3, CDS1, ATP5MC3, MAN1B1, POLR3D, HPRT1, GCAT, MPI, IMPA1, EHMT2, SEPHS1, MGST1, GYS1, IDH3A, DHDDS, PNMT, MT-CO3, POLD4, CES2, CYP27B1, GANC, SCD5, PDE9A, HLCS, PMM1, EXTL3, PTEN, PPT1, GLB1, AHCYL1, NDUFB8, DSE, PGM1, PNP, ATP5MC2, POLR2G, BPGM, COX15, ATP6V0A1, IMPA2, ATP5MG, POLR3K, PDE6B, MT-ND4, COX5B, CHST10, CYP2U1, POLR3GL, POLR2J, C1GALT1C1, MTMR2, UQCR10, ECI2, TXNDC12, NDUFB1, ELOVL6, ALDH18A1, EBP, IVD, PIGV, CS, PDHA1, KYAT3, RRM2, MT-CYB, BPNT1, IMPDH2, ACADS, CA14, B3GAT3, MVD, GLS2, DEGS1, MTMR3, AUH, ST6GALNAC6, POLR2I, POLR1A, ADA, LPIN2, DCK, SGMS1, POLR3H, SMPD4, DTYMK, CKMT2, COQ5, IDH1, GUK1, MGAT1, DNMT1, ADCY9, ENO1, EHHADH, BLVRA, LDHC, ODC1, EPHX1, PFKP, COX5A, PPCDC, TPI1, TPH1, COX10, GLA, BCAT2, METTL6, PLD2, POMT1, VKORC1L1, ALDH3A2, ITPKB, PAICS, INPP5F, DLAT, PNPLA4, PLA2G15, CAT, ST3GAL3, HS3ST3B1, ACADSB, PLCG2, KYAT1, UQCRQ, NADSYN1, PPA2, GSTZ1, ELOVL5, ADSS2, POLR3C, POLR1B, GBA2, GALNT3, LARGE2, POLR2L, POLR1D, AK3, PKM, POMK, ALG10B, ELOVL1, POLR1H, CERK, MTMR1, GXYLT1, HYAL2, KMT2A, SRD5A3, ENPP3, ELOVL4, APRT, MGAM, GALNT11, NSD2, NDUFS7, GALNT6, NUDT5, DPM2, ECHS1, MCEE, HYAL3, B4GALT1, NTPCR, ADPGK, ADSS1, GALNT2, PIP5KL1, B3GNT3, GPCPD1, UROS, POLR2A, NDUFB5, MMAB, NSDHL, MTM1, SGPP1, SPTLC3, PCYOX1, HIBADH, FPGS, PNPLA7, PAPSS1, COASY, GCNT2, NDUFB7, ST6GAL1, PDXK, MAN1C1, B4GALT6, PDE7B, AHCYL2, SRD5A1, MGAT4A, POMT2, PYCR1, POLR2J2, PLA2G2C, PDE2A, NDUFB4, DNMT3A, PDE8A, ACOX3, ISYNA1, HSD17B10, GANAB, AK9, NAGK, SUCLG1, STS, CAD, RDH10, PYCR3, PTGS1, IL4I1, CYB5R2, NUDT9, PTS, POLR2D, KHK, CERS4, POLA1, FUCA1, UQCRHL, HMGCL, ATP6V0B, ADA2, PECR, FLAD1, COMT, IDH3B, MARS2, NT5C3B, PAH, NEU4, DLD, PDSS2, CTPS2, GBA1, CHPT1, MAT2A, MGAT5, AGPS, PAFAH1B1, ACOT2, HSD17B4, PSAT1, ETNK2, DLST, PLCG1, ALDH6A1, AGMAT, CRYL1, HYAL1, NUDT12, CA6, RRM1, ST6GALNAC3, ACOT4, PYCR2, LCMT1, COX11, NUDT16, NMNAT1, GMDS, ME2, FUCA2, CA5B, RFNG, PLCB3, FHIT, KMT5C, TK2, CMPK1, SGPL1, TKTL1, DEGS2, ECHDC1, UGDH, LCLAT1, TECR, FUT7, ALDH1L2, COLGALT2, PTGES2, GSTO1, CHST2, GNPDA1, SPHK2, PYGM, PEMT, PLD4, NDUFS2, RBKS, PIK3CD, ATP5F1D, NDUFA12, MGST2, DCT, DPYD, SQLE, BPNT2, MCCC1, MLYCD, PCYT1A, PIGA, PAFAH1B2, MAT2B, GALNT14, AMPD2, NDUFA11, GLUL, ST3GAL2, LPIN1, AKR1C3, CYP3A5, MAN2C1, GSTM2, ARG1, FH, H6PD, MOGS, AKR7A2, DPM1, FUT4, B4GALT5, PIGU, PDE4A, MTHFS, PGAP1, FUT8, FMO4, MMUT, HS3ST1, INPP5D, MRI1, POLR1F, SPR, APIP, AHCY, GPD1L, EARS2, EXT1, UQCRH, EPRS1, UQCRB, ATP6V1C1, POMGNT1, HSD17B8, NANS, GPHN, ACSL5, CYP51A1, PTGES3, FPGT, GCLM, POGLUT1, NDUFA6, ACADM, RCE1, GCNT4, CPT1C, ATP6V1G1, SQOR, NT5C3A, GART, PPOX, PDE5A, LHPP, PFKFB4, GRHPR, GALC, PNPLA2, GGPS1, ATP5F1E, SHMT1, CDIPT, POLR3B, ARSB, PFKL, ADCY4, AGPAT2, MANBA, FASN, IPMK, TKFC, GDPD3, CANT1, CP, ALG9, PISD, DGKE, LDHB, NAMPT, INPP1, NAGS, ABO, ST3GAL1, SCLY, PMM2, ACSL6, ACP1, PDE8B, RXYLT1, DHRS4L2, RENBP, IDS, COX6C, ASAH2, SGSH, DGUOK, KMT2D, NDUFA10, EZH2, EZH1, ABHD17B, SACM1L, PDE6D, UXS1, NDUFB10, AKR1B1, AMPD3, POLE3, SYNJ1, FXN, PYGL, AGA, PIK3CG, GPX7, KMT2E, CYP46A1, HADHA, UST, MDH2, NDUFB3, NDUFS4, PGS1, FDPS, NAGA, UGCG, ALDH2, NDUFA3, NDUFS8, HSD17B6, GLUD1, AKR1C4, MTFMT, PIGF, POLD2, MTMR14, NOS3, POLR3F, AGL, PHYKPL, HCCS, NDUFAB1, PDHB, B3GALNT1, NT5C, MSMO1, LIPA, B3GNT4, B3GALT4, PGM2, MPST, PI4K2B, HMGCR, MT-ND3, MECR, GSTO2, B4GALT4, MTHFD2, SETD3, NDUFC1, ALAS1, ABAT, ATP6V1E1, PGD, CYP24A1, CSGALNACT2, NDUFB9, PIGM, COX8A, ATP5F1C, SMPD2, GMPPA, PHGDH, PLCD3, B3GLCT, AASS, TPO, ASL, CYB5R4, LFNG, ALG6, GLDC, CSGALNACT1, FAH, JMJD7-PLA2G4B, NME6, ST6GALNAC4, LPCAT1, POLR2K, MTMR4, CYP2F1, CBR3, CYC1, ALDH1B1, ATP5MC1, TYMS, SETD7, SAT2, AK7, SETMAR, CES1, EXTL1, PLA2G12A, SARDH, CHAC1, ALAD, CHPF2, PIGH, AGPAT3, SUCLG2, G6PC3, DGKH, GAMT, PRPS2, NAT1, ST3GAL4, ENPP4, ASAH1, SPTLC2, SDHA, MTMR8, AGPAT1, ATP6V1G3, CPOX, UAP1, GNPAT, RIMKLA, UQCRFS1, ACSF3, HACD3, HPSE, POLA2, PAPSS2, ME1, ACSS2, PCBD1, ATP6V1D, NDUFA1, AASDHPPT, FMO5, CTPS1, ETHE1, CHKA, ALG14, EOGT, TRMT11, CDS2, ALOX12, ATP6V1E2, ALOX5, GFPT2, PRDM2, NSD3, MAN2B2, ELOVL7, CHAC2, MGAT2, ACOT8, PCBD2, ENO2, PANK3, KYNU, PCK2, CYP2E1, GSTM3, CHST12, DPM3, DGKQ, ENOSF1, DGKZ, GMPR, GALNT4, GNPNAT1, MTHFD1L, FKRP, GBGT1, HAAO, GPAT3, DGAT1, MTMR6, ACO1, ARG2, SLC33A1, CPT2, SULT2B1, TST, AK5, NPL, UMPS, MT-ND2, OGDH, PRPS1, GPAT2, POMGNT2, LRTOMT, CD38, ALG8, ATP6V1B2, UROD, MVK, MTHFD1, PNPLA6, CA13, TKT, GALNT12, ITPK1, GALNS, ACER2, PIKFYVE, HYKK, GLS, DGAT2, SGPP2, PPAT, PPCS, SHMT2, ALG13, PIP4K2B, PFKM, HEXB, LPGAT1, MTMR7, DUT, CYB5R3, PLPP5, CEPT1, PDE4D, MDH1, NDUFV3, POLE2, ABHD17A, ST6GALNAC1, NDUFS6, CKB, SAT1, NT5C2, COX7B, ATP6AP1, PGK1, CPT1A, LCAT, ACSM3, SMPD3, AANAT, PIP4K2C, FAHD1, TBXAS1, ACOX1, PIK3CA, IDH2, CYP2J2, ACSS1, CARNMT1, SCD, PLCE1, PLCD1, NAGLU, KMT5A, NDUFA2, COXFA4, ACSL3, POLR2F, HADHB, PLOD3, COXFA4L2, LDHAL6A, PCCB, MT-ND5, NDST2, AKR1C1, NEU1, LTA4H, MT-CO1, PLPP1, RIMKLB, DBT, AMACR, NANP, CNDP2, NT5M, PLCB1, DHCR24, ADH5, ME3, AK8, HDDC3, SDHB, SEPSECS, OGT, HSD17B12, PIP5K1C, PFKFB2, TIGAR, MINPP1, AK2, DERA, FNTB, HSD11B1, DGLUCY, KMT5B, GALNT1, PDE3B, ALG5, UQCR11, MT-CO2, PIPOX, PIGL, PGAM1, FKTN, NSD1, ALG1, PRUNE1, ALDH5A1, ACYP2, DMGDH, ENTPD1, ATP6V1F, PRXL2B, ACAA1, UPRT, PAFAH1B3, ACER3, PCYT2, MTHFR, MAN1A2, ATP5F1B, ETNK1, PC, EPHX2, NMRK1, PDE4B, POLR2B, NME2, MGST3, HAL, DDOST, THEM4, GOT2, GCLC, PI4KA, POLE, IMPDH1, PI4KB, ALDH7A1, HPSE2, PIGS, PLD1, DHFR, B3GALNT2, NDUFS5, LIAS, RPN1, TTC19, SCP2, ADCY7, MGLL, PDE1B, ACYP1, TCIRG1, MCAT, POFUT2, HSD17B7, HS6ST1, PIK3CB, SMS, SETD2, INMT, GBE1, HK2, OCRL, POLR3A, TYMP, STT3B, RPE, POLR1E, TK1, MBOAT7, NMNAT3, SMOX, MAN1A1, ITPKC, SC5D, HGSNAT, TUSC3, ATP6V0A2, ATP5ME, ACOT7, OPLAH, GUCY1B1, ADPRM, CH25H, TXNRD2, ECI1, SUV39H2, G6PD, AK6, CHSY3, LYPLA2, DHRS4, PPT2, ENTPD4, ATP6V1A, BTD, COX4I1, GLO1, PDE7A, FADS2, TALDO1, CYP2R1, DOLK, COQ3, ASMT, LPCAT3, PNPT1, GNE, MAN2A1, PLPP2, GSTM1, GPAT4, AMY2B, CYP2D6, ATIC, ADCY10, CHPF, SRR, INPP5A, PIGW, GDPD1, SLC27A5, TMLHE, PIGG, VKORC1, HADH, GPAM, PNPO, GALNT10, ALG12, SEPHS2, GPAA1, GMPR2, ACP5, INPP5B, B4GALT3, GSR, POLR3E, IDNK, AMDHD1, HSD17B1, PIGK, B3GALT2, SPHK1, PCCA, SELENOI, DGKD, PMVK, HPD, INPP4A, ADK, SOAT2, LIPT1, GNPDA2, ENTPD5, GGT7, YOD1, COX17, CYP2A6, GK, TXNRD1, AGK, FMO1, SMPD1, ATP5PB, SETDB2, PLAAT3, PIGP, ADO, PGP, PLCB2, DHRS3, ATP6V0D1, MTR, GALNT13, ITPA, PI4K2A, CSAD, CHSY1, SETDB1, MFNG, CMPK2, GAA, POLR1C, GFPT1, PTDSS1, DAD1, GAPDH, KMT2B, IDH3G, NDUFA8, ZMPSTE24, CARNS1, PLOD1, UGP2, MGAT4B, PPA1, MOCS1, GSTP1, IDUA, COX7A2L, SOAT1, ACLY, AACS, B4GALT7, HK1, ATP5MF, NDST1, DCXR, CYB5R5, ATP6V0E2, P4HA1, PGM2L1, ATP5PD, CA2, ALG3, LSS, RPN2, KMT2C, PLA2G4C, PANK2, GPI, NFS1, GPD2, NNT, ACACB, CERS5, HEXD, CMAS, B3GNT7, UQCRC2, B3GNT2, COX7C, GSS, METTL2B, INPP5E, TPK1, ATP6V0E1, BDH2, XYLT1, MAN2A2, POLD3, ALG2, PANK1, XYLB, GCDH, UCK2, GPX2, ENGASE, NME1, LAP3
Column: 12915_2025_2358_MOESM13_ESM.xlsx-DEcd8-Unnamed_2

Paper: PMC12330092
